Paper: PMC10288475
Source: Rummagene, which extracts columns of genes from supplementary tables. Genes are given as human symbols even where the study used another organism, and not in the table's order.

Column: bjp-45-03-268-s001.pdf-0-Gene
Genes (13): DRD2, DTNBP1, GRID1, DAOA, MAST4, DAO, RARB, PTBP2, DISC1, ITGB1, COMT, DRD1, NRG1

Column: bjp-45-03-268-s001.pdf-1-LOC107986973
Genes (11): ARRDC4, ALG5, SCAND3, BANK1, GLDC, GABBR2, RBPJ, MAD1L1, ARHGAP26, BEAN1, ARAP1
